Gene lists read by software from the paper's tables and supplementary files (Rummagene). Names were converted to human gene symbols, whatever the organism studied; row order is not kept.

Genes (21): CFHR2 S100A8 APOB APOE ITIH4 F2 APOA1 S100A9 SERPINA1 PI16 ITIH1 C4B APOC2 APOF APOC3 A1BG CFH IDH3A HP MBL2 ORM1
Column: 12891_2015_Article_730.nxml--Gene_name
Caption: proteins that had specific functions between the disease and control groups (shown in Table **3**)  Differentially Expressed Proteins in LCPD and Control GroupsAPOEAPOFITIH1APOC3S100A8IGHG3APOBS100A9APOC2F2PI16MBL2ITIH4CFHR2A1BGIGHG2CFHC4BIGLC2HPIGKCORM1SERPINA1APOA1IDH3A

Paper: PMC4595068
